Paper: PMC7453027
Source: Rummagene, which extracts columns of genes from supplementary tables. Genes are given as human symbols even where the study used another organism, and not in the table's order.

Column: 41467_2020_17968_MOESM9_ESM.xlsx-Fig_7b_RT-QPCR-Han_et_al_Source_data_for_Fig_7b_RT-QPCR_data_from_differentiated_hPSCs
Genes (9): MSX1, BARX1, NKX6-1, WT1, MSC, UPK1B, FOXF1, NKX2-5, HOXA1

Column: 41467_2020_17968_MOESM9_ESM.xlsx-Fig_S11c_RT-QPCR-Han_et_al_Source_data_for_Fig_11c_RT-QPCR_data_from_differentiated_hPSCs
Genes (8): ISL1, PRRX1, PAX3, HOXA5, HOXA1, WNT2, NKX2-5, PECAM1

Column: 41467_2020_17968_MOESM9_ESM.xlsx-Fig_S12d_RT-PCR-Han_et_al_Source_data_for_Fig_12d_RT-QPCR_data_from_differentiated_hPSCs
Genes (14): TBX18, HAND1, TBX5, NKX3-2, WNT2, UPK3B, MSX2, WNT4, ACTC1, TNNT2, TBX20, LHX2, HOXA5, PDE5A
